Paper: PMC12729772
Gene lists read by software from the paper's tables and supplementary files (Rummagene). Names were converted to human gene symbols, whatever the organism studied; row order is not kept.

Column: antioxidants-14-01393.nxml-Table_2-Genes
Genes (6): SRXN1, GCLM, HMOX1, TXNRD1, GCLC, NQO1
